Source: Rummagene, which extracts columns of genes from supplementary tables. Genes are given as human symbols even where the study used another organism, and not in the table's order.

Genes (6): PTK2B VNN1 ETV6 TNK1 BRCA1 MAP3K6
Column: 1753-6561-5-S9-S97.nxml--Gene
Caption: 0.1 significance level can greatly improve the ability to detect causes of disease (Table **2**)  Adding a combination of rare SNPs to a common SNP significantly increases the signal of association with diseaseMAP3K6PTK2BETV6BRCA1LOC645118TNK1VNN1

Paper: PMC3287939
